Paper: PMC6349145
Gene lists read by software from the paper's tables and supplementary files (Rummagene). Names were converted to human gene symbols, whatever the organism studied; row order is not kept.

Column: JCMM-23-1593-s001.docx-0-Gene
Caption: reaction (ss‐PCR) primers and fluorogenic probes were designed using Primer Express (Applied Biosystems) (Table **S1**)  Click here for additional data file
Genes (6): PDLIM1 PBX1 EXT2 SVIL SLC7A9 SLC3A1
